Source: Rummagene, which extracts columns of genes from supplementary tables. Genes are given as human symbols even where the study used another organism, and not in the table's order.

Genes (6): GBA1, PINK1, LRRK2, VPS35, PARK7, SNCA
Column: jpd-14-jpd230357.nxml-Table_1-GENES_LINKED_TO

Paper: PMC11091623
